Paper: PMC6508738
Source: Rummagene, which extracts columns of genes from supplementary tables. Genes are given as human symbols even where the study used another organism, and not in the table's order.

Column: pgen.1008088.s007.xlsx-Sheet1-Table_S3_Homozygous_candidate_variants_identified_by_whole_exome_sequencing
Caption: other phenotypes. The remaining four variants affected the genes ATF4, DNAH14, PLEKHA7, and PIK3C2A (**S3 Table**)  Homozygous candidate variants identified by whole exome sequencing.(XLSX)  Click here for additional data file
Genes (11): PLEKHA7, PEX2, DNAH14, METAP1, ZSCAN18, KIAA1549L, PIK3C2A, ATF4, PTH2R, CYP17A1, DPRX
